Paper: PMC8564738
Gene lists read by software from the paper's tables and supplementary files (Rummagene). Names were converted to human gene symbols, whatever the organism studied; row order is not kept.

Column: ebc-65-ebc20200032C.nxml--Oncogene
Caption: distinct mechanisms. We have summarized the recent studies on circRNA functions in cancer in **Table 3**  List of circRNAs and their role in cancer development000554HIPK3SHPRH9119ITCHMTO1
Genes (12): ASAP1 CDYL CPA4 DCAF6 DNMT1 FGFR3 LDLRAD3 MYLK NRIP1 POSTN UBAP2 UBE2D2
